Paper: PMC3338836
Gene lists read by software from the paper's tables and supplementary files (Rummagene). Names were converted to human gene symbols, whatever the organism studied; row order is not kept.

Column: pone.0035349.s009.xls-A-Associated_Gene_Name; pone.0035349.s009.xls-A-Associated_Gene_Name_1
Caption: **Dataset S1**  Candidate genes analysis: (A) candidate genes and loci described in H. sapiens and M. musculus and retrieved genomic positions in C. familiaris ; (B) sets of non-overlapping candidate regions plus their ±1 Mb-flanking regions; (C) results from the set-based association study. (XLS)  Click here for additional data file
Genes (47): ADAM11, C6, C7, CCL1, CCL11, CCL13, CCL15, CCL16, CCL18, CCL2, CCL23, CCL3, CCL4, CCL5, CCL7, CCL8, CCR10, CCR7, CRLF3, CSF3, FLII, FZD2, IFNG, IFNGR1, IL10, IL13, IL2RB, IL4, IL5, IL6, IL9, IRF1, LECT2, LTA, NOS2, PSMD3, PSME3, SKAP1, SLC11A1, SP2, STAT3, STAT5A, STAT5B, TBX21, TGFB1, TNF, TOB1

Column: pone.0035349.s009.xls-B-Gene2
Genes (7): C7, CCL3, FLII, FZD2, IL5, LTA, NOS2

Column: pone.0035349.s009.xls-B-Gene3
Genes (5): CCL18, CSF3, IL13, PSME3, TNF
